Gene lists read by software from the paper's tables and supplementary files (Rummagene). Names were converted to human gene symbols, whatever the organism studied; row order is not kept.

Genes (7): TNF, SMURF2, BMP2, MAP3K1, SMAD6, TGFB3, BMPR1B
Column: ctg201217a.nxml--1
Caption: custom-designed array of TGF-β signaling from ABI, where we have included all the genes (**Table 2**)  List of genes in ABI custom-designed TGF-β signaling pathway arrayRACSMURF1SMAD5TGFB2MAPK3RASIL6PAK

Genes (8): SMAD1, BMPR2, TGFBR1, MAPK1, SMAD7, BMP4, IFNG, GAPDH
Column: ctg201217a.nxml--2

Genes (8): MLC1, TGFBR2, HPRT1, SMAD2, BMP5, FOXP3, SMAD9, GDF2
Column: ctg201217a.nxml--3

Genes (7): BMP6, GDF9, GUSB, TGFA, MAP3K11, TGFBR3, SMAD3
Column: ctg201217a.nxml--4

Genes (7): TGFB1, GDF10, MAP3K7, SMAD4, BMP7, ROCK2, RHOA
Column: ctg201217a.nxml--5

Genes (6): AKT1, MAPK3, SMAD5, SMURF1, IL6, TGFB2
Column: ctg201217a.nxml--6

Paper: PMC3491533
